Paper: PMC12491630
Source: Rummagene, which extracts columns of genes from supplementary tables. Genes are given as human symbols even where the study used another organism, and not in the table's order.

Column: 41598_2025_17229_MOESM12_ESM.xlsx-metadata-FisabioID
Genes (17): FAU, HTR1E, RPS13, RPS15, RPS16, RPS17, RPS18, RPS19, RPS20, RPS21, RPS23, RPS24, RPS25, RPS26, RPS27, RPS28, RPS29
